Gene lists read by software from the paper's tables and supplementary files (Rummagene). Names were converted to human gene symbols, whatever the organism studied; row order is not kept.

Genes (51): FRMD3 PRKRA PDIA5 HLA-DRB1 TFAP2E NBPF1 REV1 PLA2R1 NRP1 COPG2 NAT9 PSMB2 FNDC3A CDK11B GNA12 DNAJC1 ATAD1 C1RL ATG2B AKR1C1 SHQ1 CAVIN1 REV3L ARHGAP12 EPHB4 DFFA DTNB SRPK2 PRTG BICC1 AGPAT1 CTSB EIF3K FLOT1 MDH1 PGF PTPRF ZFR DGLUCY ERO1A RNPS1 SPG11 FOXRED2 B4GALT1 SPPL2A GLB1 BPNT2 ARHGAP29 SLC38A7 JOSD2 TASP1
Column: 13015_2020_170_MOESM1_ESM.xlsx-HCC1395_bp_annotated-geneName1
Caption: full list of affected regions in HCC samples can be found in Additional file **1**  Additional file 1. Annotated break points predicted by D-SQUID in HCC cell line samples. Break points predicted by D-SQUID and the gene regions they react in HCC1395 and HCC1954 samples

Genes (54): PDGFC RBMX E2F3 KDM7A CMBL PHF20 MALT1 AARS2 MYO1B IL13RA1 XIAP ASXL1 SCN11A CD24 SNRPD3 RNGTT ACSL3 NBPF19 SLC26A5 RPL37A FOSL2 CLIP4 CLPSL1 PTEN OSBPL9 AGPAT5 POM121C HLA-A RPL14 SCG5 PSMC2 AKR1C2 GRIK2 MACROD2 TRIM56 SLMAP RNF115 NME7 PDLIM5 GPC3 FCF1 PDE4DIP KIFC1 MLLT10 PCK2 HELZ GRIN2A KMT2E SLC26A2 SLC38A12 ZNF646 PTPRF CTSA TBC1D16
Column: 13015_2020_170_MOESM1_ESM.xlsx-HCC1395_bp_annotated-geneName2

Genes (54): DDOST DOCK1 SLC12A7 RWDD2B LMOD1 GTPBP6 FEM1C ANXA8 EPS15 ANO6 OXR1 RRP7A METTL2A DBX2 GNE IFITM2 MRE11 GON4L CNTN1 CD82 NSD1 DCTN2 UIMC1 KANSL1 MYH9 RACK1 HCAR1 RNF185 CFAP298-TCP10L HNRNPD DNMT1 RANGAP1 NAA15 ACTB UBC RBM47 EYA1 GMDS RFWD3 RPL30 NDUFC1 PDGFC ABTB2 ZNRF3 ORMDL3 KRT15 TMED7-TICAM2 FTH1 CAVIN1 RNPS1 NDUFAF5 RNF130 HSPB6 GIN1
Column: 13015_2020_170_MOESM1_ESM.xlsx-HCC1954_bp_annotated-geneName1

Genes (57): ZNF30 BLTP2 DOT1L PDCD1LG2 ASAP2 MIEN1 PHF20L1 CD82 ITSN1 SLC26A5 RBMX DCAKD SAMD12 FAM20B ERBB2 CDH4 PDE4DIP PRP4K PCNT GALNT7 ADCY8 TIAM1 EIF3E ZFPM2 ACO2 HSD17B12 OSBPL9 CLCN3 PHF20 PCBP3 UPP1 KRT7 CAMK4 TSFM SNRNP70 RPL37A FCF1 GINS4 ATRN GAPDH PATJ GSDMC TTC39B MYH9 MTBP ANXA8L1 SLC20A2 INPP5A GMDS STK3 YTHDC2 PSMD3 KIFC1 KREMEN1 MYO1C MARK4 PROSER3
Column: 13015_2020_170_MOESM1_ESM.xlsx-HCC1954_bp_annotated-geneName2

Paper: PMC7227063
